Gene lists read by software from the paper's tables and supplementary files (Rummagene). Names were converted to human gene symbols, whatever the organism studied; row order is not kept.

Genes (5): SOX9 SOX10 GFAP MBP FABP7
Column: SCT3-9-1643-s001.docx-0-Genes
Caption: Table S1 Sequences of the primers used for RT‐PCR and qPCR. Table S2. List of Primary Antibodies. Table S3. List of Secondary Antibodies  Click here for additional data file

Genes (9): SOX1 GFAP PAX6 FABP7 OLIG2 MBP NKX2-2 TH MNX1
Column: SCT3-9-1643-s001.docx-1-Primary_antibody
Caption: Table S1 Sequences of the primers used for RT‐PCR and qPCR. Table S2. List of Primary Antibodies. Table S3. List of Secondary Antibodies  Click here for additional data file

Paper: PMC7695630
